Gene lists read by software from the paper's tables and supplementary files (Rummagene). Names were converted to human gene symbols, whatever the organism studied; row order is not kept.

Genes (262): ADAR AKAP8 AKAP8L ALYREF API5 AQR BCLAF1 BLTP2 BMS1 BRIX1 BYSL CCAR2 CCDC137 CCDC59 CEBPZ CELF1 CELF2 CHERP CHTOP CIRBP CPSF4 CSTF2 CSTF2T DAZAP1 DCAF13 DDX17 DDX18 DDX21 DDX24 DDX27 DDX39B DDX50 DDX54 DDX56 DHX15 DHX30 DHX8 DHX9 DNTTIP2 EBNA1BP2 ELAVL1 ELAVL3 EWSR1 FBL FTSJ3 FUBP1 FUBP3 FUS FYTTD1 GNL2 GNL3 GRSF1 GTPBP4 H1-2 H1-4 H1-5 HNRNPA0 HNRNPA1 HNRNPA2B1 HNRNPA3 HNRNPAB HNRNPC HNRNPCL1 HNRNPD HNRNPDL HNRNPF HNRNPH1 HNRNPH3 HNRNPK HNRNPL HNRNPLL HNRNPM HNRNPR HNRNPU HNRNPUL1 HNRNPUL2 HOOK1 ID1 IGF2BP1 IGF2BP3 ILF2 ILF3 ISG20L2 KDM5A KHDRBS1 KHSRP KRR1 LIN28B MATR3 MBNL1 METTL16 MFAP1 MKI67 MPHOSPH10 MSI2 MYBBP1A NGDN NHP2 NOC3L NOL10 NOL11 NOLC1 NONO NOP14 NOP16 NOP53 NOP56 NOP58 NPM1 NSUN2 NUCLEOLIN PA2G4 PABPN1 PCBP1 PCBP2 PDCD11 PES1 PHF5A PNN POLDIP3 POLR2A POLR2B PPAN PPIE PPIG PPIL4 PRKDC PRP4K PRPF38A PRPF8 PSPC1 PTBP1 PTBP2 PTBP3 PTMA PUM3 PWP2 QKI RALY RAMAC RAVER1 RBBP6 RBFOX2 RBM10 RBM12B RBM14 RBM14-RBM4 RBM15 RBM15B RBM19 RBM20 RBM22 RBM27 RBM28 RBM34 RBM38 RBM39 RBM42 RBM45 RBM47 RBM4B RBM5 RBM6 RBM7 RBMX RBMXL1 RNPS1 RPL13 RPL14 RPL15 RPL18 RPL22 RPL23A RPL29 RPL3 RPL31 RPL4 RPL5 RPL6 RPL7 RPL7L1 RPL8 RPRD1B RPS16 RPS2 RPS6 RPS8 RRP12 RRP1B RRP36 RRP8 RRS1 RSL1D1 SAFB SAFB2 SARNP SCAF11 SF1 SF3A3 SF3B1 SFPQ SLTM SNRPD1 SNRPD3 SNRPF SNRPG SON SPEN SPOUT1 SRBD1 SRRM1 SRRM2 SRRT SRSF1 SRSF2 SRSF3 SRSF4 SRSF5 SRSF6 SRSF7 SRSF9 SSB STRBP SUGP1 SUGP2 SUPT5H SUPT6H SYNCRIP SYNE1 SYNE2 TARDBP THRAP3 TIA1 TIAL1 TRA2A TRA2B U2AF1 U2AF2 U2SURP URB1 USP42 UTP14A UTP15 UTP20 WDR33 WDR75 XRCC5 XRCC6 XRN2 YBX1 YBX3 YLPM1 YTHDC1 ZC3H11A ZC3H14 ZC3H18 ZC3H4 ZC3H8 ZCCHC8 ZFR ZNF326 ZNF638
Column: ncomms11212-s2.xlsx-identified_RBPs-pooled_chromatin
Caption: Supplementary Table 1Overview of identified proteins in noCl and UV treated samples

Genes (278): AATF ADAR AKAP8 AKAP8L ALYREF API5 AQR BCLAF1 BDP1 BLTP2 BMS1 BRIX1 BYSL CCAR2 CCDC137 CCDC59 CEBPZ CELF1 CELF2 CHERP CHTOP CIRBP CPSF4 CSTF2 CSTF2T DAZAP1 DCAF13 DDX17 DDX18 DDX21 DDX24 DDX27 DDX39B DDX5 DDX50 DDX52 DDX54 DDX56 DHX15 DHX30 DHX8 DHX9 DKC1 DNTTIP2 EBNA1BP2 EIF4H ELAVL1 ELAVL3 EWSR1 FBL FTSJ3 FUBP1 FUBP3 FUS FYTTD1 GNL2 GNL3 GRSF1 GTPBP4 H1-2 H1-4 H1-5 HNRNPA0 HNRNPA1 HNRNPA2B1 HNRNPA3 HNRNPAB HNRNPC HNRNPCL1 HNRNPD HNRNPDL HNRNPF HNRNPH1 HNRNPH2 HNRNPH3 HNRNPK HNRNPL HNRNPLL HNRNPM HNRNPR HNRNPU HNRNPUL1 HNRNPUL2 HOOK1 IGF2BP1 IGF2BP3 ILF2 ILF3 ISG20L2 KHDRBS1 KHSRP KRR1 LIN28B MATR3 MBNL1 METTL16 MFAP1 MKI67 MPHOSPH10 MSI2 MYBBP1A NGDN NHP2 NOC3L NOL10 NOL11 NOLC1 NONO NOP14 NOP16 NOP53 NOP56 NOP58 NPM1 NSUN2 NSUN5 NUCLEOLIN PA2G4 PABPN1 PCBP1 PCBP2 PDCD11 PES1 PHF5A PNN POLDIP3 POLR2A POLR2B PPAN PPIE PPIG PPIL4 PPP1R10 PRKDC PRP4K PRPF38A PRPF8 PRR3 PSPC1 PTBP1 PTBP2 PTBP3 PTMA PUF60 PUM3 PWP2 QKI RALY RAMAC RAVER1 RBBP6 RBFOX2 RBM10 RBM12B RBM14 RBM14-RBM4 RBM15 RBM15B RBM19 RBM20 RBM22 RBM27 RBM28 RBM3 RBM34 RBM38 RBM39 RBM42 RBM45 RBM47 RBM4B RBM5 RBM6 RBM7 RBMX RBMXL1 RNPS1 RPL13 RPL14 RPL15 RPL18 RPL22 RPL23A RPL29 RPL3 RPL31 RPL4 RPL5 RPL6 RPL7 RPL7A RPL7L1 RPL8 RPRD1B RPS16 RPS2 RPS6 RPS8 RRP12 RRP1B RRP36 RRP8 RRS1 RSL1D1 SAFB SAFB2 SARNP SCAF11 SF1 SF3A3 SF3B1 SF3B4 SFPQ SLTM SNRPD1 SNRPD3 SNRPF SNRPG SON SPEN SPOUT1 SRBD1 SRRM1 SRRM2 SRRT SRSF1 SRSF10 SRSF2 SRSF3 SRSF4 SRSF5 SRSF6 SRSF7 SRSF9 SSB STRBP SUGP1 SUGP2 SUPT5H SUPT6H SURF6 SYNCRIP SYNE1 SYNE2 TAF15 TARDBP THRAP3 TIA1 TIAL1 TRA2A TRA2B U2AF1 U2AF2 U2SURP URB1 USP42 UTP14A UTP15 UTP20 WDR33 WDR46 WDR75 XRCC5 XRCC6 XRN2 YBX1 YBX3 YLPM1 YTHDC1 ZC3H11A ZC3H14 ZC3H18 ZC3H4 ZC3H8 ZCCHC8 ZFR ZNF326 ZNF638
Column: ncomms11212-s2.xlsx-identified_RBPs-Unnamed_1
Caption: Supplementary Table 1Overview of identified proteins in noCl and UV treated samples

Genes (321): ADAR AKAP8 AKAP8L ALKBH5 ALYREF API5 AQR BCLAF1 BLTP2 BMS1 BYSL C1orf35 C1orf52 CCAR2 CCDC124 CCDC137 CCDC59 CDC5L CEBPZ CELF1 CELF2 CHERP CHTOP CIRBP CNBP CPEB4 CPSF4 CPSF7 CSDE1 CSTF2 CSTF2T DAZAP1 DCAF13 DCLRE1C DDX10 DDX17 DDX18 DDX21 DDX24 DDX27 DDX39B DDX3X DDX42 DDX50 DDX51 DDX54 DDX56 DHX15 DHX8 DHX9 DNTTIP2 EBNA1BP2 EIF4B ELAVL1 ELAVL3 EWSR1 EXOSC10 FAM120A FASTKD2 FASTKD4 FBL FIP1L1 FTSJ3 FUBP1 FUBP3 FUS FXR1 FYTTD1 G3BP1 G3BP2 GAR1 GNL2 GNL3 GOLGA4 GRSF1 GTPBP4 H1-3 H1-4 H1-5 HDLBP HNRNPA0 HNRNPA1 HNRNPA2B1 HNRNPA3 HNRNPAB HNRNPC HNRNPCL1 HNRNPD HNRNPDL HNRNPF HNRNPH1 HNRNPH3 HNRNPK HNRNPL HNRNPLL HNRNPM HNRNPR HNRNPU HNRNPUL1 HNRNPUL2 HOOK1 ID1 IGF2BP1 IGF2BP2 IGF2BP3 ILF2 ILF3 ISG20L2 KDM5A KHDRBS1 KHSRP KRR1 LARP1 LARP4 LARP4B LEPR LIN28B LRPPRC MATR3 MBNL1 METTL16 MFAP1 MKI67 MOV10 MPHOSPH10 MRPL13 MRPL16 MRPL37 MRPL41 MRPL42 MRPL57 MRPS23 MRPS5 MSI2 MTPAP MTREX MYBBP1A NAF1 NCBP3 NGDN NKRF NKTR NOC3L NOL10 NOL8 NOLC1 NONO NOP14 NOP16 NOP2 NOP53 NOP56 NOP58 NOP9 NUCLEOLIN NUDT21 PABPC1 PABPC4 PABPN1 PCBP1 PCBP2 PHF5A PNN POLDIP3 POLR2A POLR2B PPAN PPIL4 PRKDC PRP4K PRPF38A PRPF40A PRRC2C PSPC1 PTBP1 PTBP2 PTBP3 PTCD1 PTCD3 PUM1 PUM2 PUM3 QKI RALY RAMAC RAVER1 RBBP6 RBFOX2 RBM10 RBM12 RBM12B RBM14 RBM14-RBM4 RBM15 RBM15B RBM19 RBM22 RBM27 RBM28 RBM34 RBM38 RBM39 RBM42 RBM45 RBM47 RBM4B RBM5 RBM6 RBM7 RBMX RBMX2 RBMXL1 RIF1 RNPS1 RPL13 RPL22 RPL29 RPL31 RPL37 RPL4 RPL5 RPL6 RPL8 RPRD1B RPS10 RPS14 RPS26 RPS3 RPS8 RPUSD3 RRP1 RRP12 RRP1B RRP36 RRP8 RRS1 RSL1D1 RTCB S100A9 SAFB SAFB2 SARNP SERBP1 SF1 SF3A3 SF3B1 SFPQ SLIRP SLTM SND1 SNRPG SNW1 SPEN SREK1 SRRT SRSF1 SRSF11 SRSF2 SRSF3 SRSF4 SRSF5 SRSF6 SRSF7 SRSF9 SSB STAU2 STRBP SUGP1 SUGP2 SUMO1 SUMO2 SUPT5H SUPT6H SUPV3L1 SYNCRIP SYNE1 TARDBP THRAP3 TIA1 TIAL1 TRA2A TRA2B TRMT10C TRMT2A TRNAU1AP U2AF1 U2AF2 U2SURP UBAP2 UBAP2L URB1 USP10 USP42 UTP14A UTP15 UTP18 UTP20 UTP25 WDR33 WDR75 XRCC6 XRN2 YBX1 YBX3 YLPM1 YTHDC1 YTHDF2 ZC3H11A ZC3H14 ZC3H18 ZC3H4 ZC3H7A ZC3H8 ZC3HAV1 ZCCHC8 ZCRB1 ZFR ZNF106 ZNF326 ZNF385A ZNF638
Column: ncomms11212-s2.xlsx-identified_RBPs-pooled_nuclei
Caption: Supplementary Table 1Overview of identified proteins in noCl and UV treated samples

Genes (342): AATF ABT1 ADAR AKAP8 AKAP8L ALKBH5 ALYREF API5 AQR BCLAF1 BDP1 BLTP2 BMS1 BYSL C1orf35 C1orf52 CCAR2 CCDC124 CCDC137 CCDC59 CDC5L CEBPZ CELF1 CELF2 CHERP CHTOP CIRBP CNBP CPEB4 CPSF4 CPSF7 CSDE1 CSTF2 CSTF2T DAZAP1 DCAF13 DCLRE1C DDX10 DDX17 DDX18 DDX21 DDX24 DDX27 DDX39B DDX3X DDX42 DDX5 DDX50 DDX51 DDX52 DDX54 DDX56 DHX15 DHX8 DHX9 DNTTIP2 EBNA1BP2 EIF4B EIF4H ELAVL1 ELAVL3 EWSR1 EXOSC10 FAM120A FASTKD2 FASTKD4 FBL FIP1L1 FTSJ3 FUBP1 FUBP3 FUS FXR1 FYTTD1 G3BP1 G3BP2 GAR1 GNL2 GNL3 GOLGA4 GRSF1 GTPBP4 H1-3 H1-4 H1-5 HDLBP HNRNPA0 HNRNPA1 HNRNPA2B1 HNRNPA3 HNRNPAB HNRNPC HNRNPCL1 HNRNPD HNRNPDL HNRNPF HNRNPH1 HNRNPH2 HNRNPH3 HNRNPK HNRNPL HNRNPLL HNRNPM HNRNPR HNRNPU HNRNPUL1 HNRNPUL2 HOOK1 IGF2BP1 IGF2BP2 IGF2BP3 ILF2 ILF3 ISG20L2 KHDRBS1 KHSRP KRR1 LARP1 LARP4 LARP4B LEPR LIN28B LRPPRC MATR3 MBNL1 MDC1 METTL16 MFAP1 MKI67 MOV10 MPHOSPH10 MRPL13 MRPL16 MRPL37 MRPL41 MRPL42 MRPL57 MRPS23 MRPS5 MSI2 MTPAP MTREX MYBBP1A NAF1 NCBP3 NGDN NKRF NKTR NOC3L NOL10 NOL8 NOLC1 NONO NOP14 NOP16 NOP2 NOP53 NOP56 NOP58 NOP9 NSUN5 NUCLEOLIN NUDT21 NXF2 PABPC1 PABPC4 PABPN1 PCBP1 PCBP2 PHF5A PNN POLDIP3 POLR2A POLR2B PPAN PPIL4 PPP1R10 PRKDC PRP4K PRPF38A PRPF40A PRR3 PRRC2A PRRC2C PSPC1 PTBP1 PTBP2 PTBP3 PTCD1 PTCD3 PUF60 PUM1 PUM2 PUM3 QKI RALY RAMAC RAVER1 RBBP6 RBFOX2 RBM10 RBM12 RBM12B RBM14 RBM14-RBM4 RBM15 RBM15B RBM19 RBM22 RBM27 RBM28 RBM3 RBM34 RBM38 RBM39 RBM42 RBM45 RBM47 RBM4B RBM5 RBM6 RBM7 RBMX RBMX2 RBMXL1 REXO4 RIF1 RNPS1 RPL13 RPL22 RPL29 RPL31 RPL37 RPL4 RPL5 RPL6 RPL8 RPRD1B RPS10 RPS14 RPS18 RPS26 RPS3 RPS8 RPUSD3 RRP1 RRP12 RRP1B RRP36 RRP8 RRS1 RSL1D1 RTCB S100A9 SAFB SAFB2 SARNP SERBP1 SF1 SF3A3 SF3B1 SF3B4 SFPQ SLIRP SLTM SND1 SNRPG SNW1 SPEN SREK1 SRRT SRSF1 SRSF10 SRSF11 SRSF2 SRSF3 SRSF4 SRSF5 SRSF6 SRSF7 SRSF9 SSB STAU2 STRBP SUGP1 SUGP2 SUMO1 SUMO2 SUPT5H SUPT6H SUPV3L1 SURF6 SYNCRIP SYNE1 TAF15 TARDBP THRAP3 TIA1 TIAL1 TRA2A TRA2B TRMT10C TRMT2A TRNAU1AP U2AF1 U2AF2 U2SURP UBAP2 UBAP2L URB1 USP10 USP42 UTP14A UTP15 UTP18 UTP20 UTP25 WDR33 WDR46 WDR75 XRCC6 XRN2 YBX1 YBX3 YLPM1 YTHDC1 YTHDF2 ZC3H11A ZC3H14 ZC3H18 ZC3H4 ZC3H7A ZC3H8 ZC3HAV1 ZCCHC3 ZCCHC8 ZCRB1 ZFR ZNF106 ZNF326 ZNF385A ZNF638
Column: ncomms11212-s2.xlsx-identified_RBPs-Unnamed_5
Caption: Supplementary Table 1Overview of identified proteins in noCl and UV treated samples

Genes (80): AATF ABT1 ADAR AKAP8 AKAP8L BCLAF1 BDP1 CDC5L CEBPZ CNBP CSDE1 DDX3X DHX9 FUBP1 FUBP3 FUS G3BP1 H1-2 H1-3 H1-4 H1-5 HNRNPA1 HNRNPAB HNRNPC HNRNPD HNRNPDL HNRNPK HNRNPL HNRNPU ILF2 ILF3 KHDRBS1 KHSRP LIN28B LRPPRC MYBBP1A NKRF NUCLEOLIN PA2G4 PCBP1 PCBP2 PHF5A PNN POLR2A POLR2B PPP1R10 PRKDC PUF60 PUM3 RBM5 RBM6 REXO4 RPL6 RPL7 SAFB SAFB2 SARNP SFPQ SON SPEN SRRM1 SRRT STRBP SUPT6H SUPV3L1 SURF6 TAF15 TARDBP THRAP3 XRCC5 XRCC6 XRN2 YBX1 YBX3 YLPM1 ZC3H8 ZFR ZNF326 ZNF385A ZNF638
Column: ncomms11212-s2.xlsx-DRBPs-symbol
Caption: Supplementary Table 1Overview of identified proteins in noCl and UV treated samples

Genes (22): AATF BCLAF1 CCAR2 CDC5L DCLRE1C DDX39B DDX5 MDC1 NONO NPM1 PRKDC RBM14 RBM38 RIF1 RPS3 SFPQ SNW1 SUMO1 USP10 XRCC5 XRCC6 ZNF385A
Column: ncomms11212-s2.xlsx-DDR_components-Symbol
Caption: Supplementary Table 1Overview of identified proteins in noCl and UV treated samples

Genes (13): AATF AKAP8 AKAP8L BCLAF1 BDP1 CEBPZ KDM5A MYBBP1A PHF5A PRKDC THRAP3 YLPM1 ZNF326
Column: ncomms11212.nxml--Protein
Caption: seven of which have functions in RNA splicing or processing at the same time (**Table 1**)  Functional classification of novel DRBPs identified in serICTHRAP3BCLAF1ZNF326PHF5AMYBBP1ABDP1AATFYLPM1CEBPZKDM5APRKDCAKAP8AKAP8LHISTH1BHISTH1CHISTH1DHISTH1E

Paper: PMC4822031
